Paper: PMC11062080
Source: Rummagene, which extracts columns of genes from supplementary tables. Genes are given as human symbols even where the study used another organism, and not in the table's order.

Column: v1.xml-Table_2-Gene_s
Genes (10): AKT2 ARID1A ATM BRCA1 BRCA2 BRIP1 FANCA FANCC RAD21 RAD51D
